Source: Rummagene, which extracts columns of genes from supplementary tables. Genes are given as human symbols even where the study used another organism, and not in the table's order.

Genes (13): PTEN LZTR1 ARID2 TERT ARID1A PIK3CA CTNNB1 APC ATM CDKN2A SF3B1 AXIN1 KEAP1
Column: 41698_2025_961_MOESM1_ESM.pdf-1-TP53

Genes (14): CTNNB1 TERT ARID2 PTEN CDKN2A PDGFRA PIK3CA ATM ARID1A SF3B1 JAK1 AXIN1 SMARCA4 KEAP1
Column: 41698_2025_961_MOESM1_ESM.pdf-2-SF3B1

Genes (12): SMARCA4 ARID1A KEAP1 APC CDKN2A JAK1 TERT ARID2 ATM AXIN1 HNF1A LZTR1
Column: 41698_2025_961_MOESM1_ESM.pdf-3-TERT

Paper: PMC12218101
